Source: Rummagene, which extracts columns of genes from supplementary tables. Genes are given as human symbols even where the study used another organism, and not in the table's order.

Genes (9): ANLN, CFAP46, FAT2, HR, MYO7A, POLR1A, SAP130, SERPINB10, WFS1
Column: MGG3-7-na-s002.docx-0-Gene; MGG3-7-na-s003.docx-0-Unnamed_0; MGG3-7-na-s003.docx-0-Unnamed_1
Caption: in the candidate genes screened with exome sequencing. The sequence‐specific primers (Supporting Information Table **S1**)  Click here for additional data file

Paper: PMC6393648
